Source: Rummagene, which extracts columns of genes from supplementary tables. Genes are given as human symbols even where the study used another organism, and not in the table's order.

Genes (6): FBP1, G6PC1, GAPDH, PC, PCK1, PCK2
Column: animals-11-03295.nxml--Gene
Caption: including PCK1, PCK2, PC, G6PC, and FBP1 were investigated using qRT-PCR (Figure 2 and **Table 2**)  The expression of genes involved in the gluconeogenesis pathway in bovine hepatocytes incubated with 0 (control), 0.15, 0.6, and 1.2 mM His in vitro. (n = 6)SymbolPCK1PCK2G6PCFBP1PC

Genes (5): FBP1, G6PC1, PC, PCK1, PCK2
Column: animals-11-03295.nxml--Unnamed_0

Paper: PMC8614563
